Gene lists read by software from the paper's tables and supplementary files (Rummagene). Names were converted to human gene symbols, whatever the organism studied; row order is not kept.

Genes (8): DCLRE1C, IL7R, LCK, PTPRC, JAK3, LIG4, ADA, FOXN1
Column: v1.xml-Table_1-Gene_Defect

Paper: PMC3357108
